Paper: PMC5800907
Gene lists read by software from the paper's tables and supplementary files (Rummagene). Names were converted to human gene symbols, whatever the organism studied; row order is not kept.

Column: oncotarget-09-7341.nxml--Gene
Caption: of publications have reported markers for identifying poor survival subgroups of ACC patients [1, **3**]  Genes reported to be linked to poor prognosis in ACC tumorsBMI1CDH1EN1EPAS1 (HIF2a)FABP7ILKKITMYBNOTCH1PDCD4PIM1PPM1D (WIP1)PTENPTK2 (FAK)SNAI1 (Snail)SNAI2 (Slug)SOD2SOX2TWIST2ZEB2 (SIP1)
Genes (14): PIM1, ILK, MYB, SOD2, EN1, PDCD4, SOX2, FABP7, PTEN, TWIST2, CDH1, KIT, NOTCH1, BMI1
